Paper: PMC4221419
Gene lists read by software from the paper's tables and supplementary files (Rummagene). Names were converted to human gene symbols, whatever the organism studied; row order is not kept.

Column: v1.xml-Table_1-Unnamed_0
Genes (7): ATR, FANCD2, BRCA1, BRCA2, ATM, PTEN, EMSY
